Source: Rummagene, which extracts columns of genes from supplementary tables. Genes are given as human symbols even where the study used another organism, and not in the table's order.

Genes (7): KCTD1 BGLAP RUNX2 NRP1 XIAP AKT1 IL6
Column: v1.xml-Table_2-Targets

Paper: PMC9071582
